Paper: PMC8861106
Source: Rummagene, which extracts columns of genes from supplementary tables. Genes are given as human symbols even where the study used another organism, and not in the table's order.

Column: 41598_2022_Article_6890.nxml--Abbreviation
Caption: epithelial genes under investigation were not significantly altered by treatment (P > 0.05; Table **6**)  LS means for rumen epithelial gene expression (2−ΔCt) as differentiated by diet along with P values for the effects of protein source, fiber source, and the interaction of protein and fiber sourceaHSBM-THBDH1CLDN1GJA1HSP70HMGCS2MCT1MCT2MCT4AKT1NHE1NHE2NHE3
Genes (10): AKT1, BDH1, CLDN1, GJA1, HMGCS2, HSPA1A, SLC16A7, SLC9A1, SLC9A2, SLC9A3
